Paper: PMC5355262
Source: Rummagene, which extracts columns of genes from supplementary tables. Genes are given as human symbols even where the study used another organism, and not in the table's order.

Column: oncotarget-08-11249.nxml--Symbol
Caption: KD patients and control subjects and found significantly altered CpG sites on TLRs (Table **1**)  Methylation patterns of CpG sites on toll like receptors between Kawasaki disease patients and control subjectsTLR1TLR2TLR3TLR4TLR5TLR6TLR7TLR8TLR9TLR10
Genes (10): TLR1, TLR10, TLR2, TLR3, TLR4, TLR5, TLR6, TLR7, TLR8, TLR9
